Paper: PMC11419783
Gene lists read by software from the paper's tables and supplementary files (Rummagene). Names were converted to human gene symbols, whatever the organism studied; row order is not kept.

Column: BLOOD_BLD-2023-022480-mmc1.pdf-4-Unnamed_52
Genes (5): FLT3, JMJD1C, MEF2C, MEIS1, PBX3
